Paper: PMC11873652
Source: Rummagene, which extracts columns of genes from supplementary tables. Genes are given as human symbols even where the study used another organism, and not in the table's order.

Column: mmc1.pdf-0-ABL1
Genes (23): ARID1B, AXL, BRCA1, CCND2, CDKN1A, CRKL, DICER1, EPHA3, ERCC5, FANCC, GNAQ, IDH2, JAK1, KRAS, MDM2, MUTYH, NFKBIA, NTRK2, PDGFRA, POLD1, PTPRD, RARA, ROS1

Column: mmc1.pdf-0-ACVR1B
Genes (25): ARID2, B2M, BRCA2, CCND3, CDKN1B, CSF1R, DNMT3A, EPHA5, ERG, FANCD2, FGF19, FLT3, IFNG, JAK2, KMT2C, LRP1B, MDM4, MYC, NKX2-1, NTRK3, PDGFRB, POLE, RAC1, RB1, RPTOR

Column: mmc1.pdf-0-AKT1
Genes (24): ASXL1, BAP1, BRD4, CCNE1, CDKN2A, CTCF, EPHB1, FANCE, FGF3, FLT4, GRIN2A, IFNGR1, JAK3, MAF, MED12, MPL, MYCL, NOTCH1, PALB2, PDK1, POT1, RAD50, RBM10, RUNX1

Column: mmc1.pdf-0-AKT2
Genes (24): ATM, BARD1, BRIP1, CD274, CDKN2B, CTNNA1, EGFR, ESR1, FANCF, FGF4, FOXA1, GRM3, IGF1R, JUN, MAP2K1, MEF2B, MRE11, MYCN, NOTCH2, PIK3CA, PRKN, RAD51, RECQL, SDHA

Column: mmc1.pdf-0-AKT3
Genes (26): ATR, BCL2, BTK, CDC73, CDKN2C, CTNNB1, EIF1AX, ERBB2, EXT1, FANCG, FGFR1, FOXL2, HDAC1, IKBKE, KDM5A, MAP2K2, MEN1, MS4A1, MYD88, NOTCH3, PARP1, PIK3CB, PRDM1, RAD51B, RECQL4, SDHAF2

Column: mmc1.pdf-0-ALK
Genes (25): ATRX, BCL2L1, CARD11, CDH1, CEBPA, CUL3, EMSY, ERBB3, EXT2, FANCL, FGFR2, FOXP1, HGF, IKZF1, KDM5C, MAP2K4, MET, MSH2, NBN, NPM1, PAX5, PIK3CG, RAD51C, RET, SDHB

Column: mmc1.pdf-0-APC
Genes (26): AURKA, BCOR, CASP8, CDK12, CHEK1, CYLD, EP300, ERBB4, EZH2, FANCM, FGFR3, FUBP1, HNF1A, IL7R, KDM6A, MAP3K1, MITF, MSH3, NCOR1, NRAS, PBRM1, PIK3R1, PTCH1, RAD51D, RHOA, SDHC

Column: mmc1.pdf-0-AR
Genes (25): AMER1, AURKB, BLM, CBFB, CDK4, CHEK2, DAXX, ERCC1, FAS, FGFR4, GALNT12, HOXB13, INPP4B, KDR, MAPK1, MLH1, MSH6, NF1, NSD1, PCK1, PIK3R2, PTCH2, RAD52, RICTOR, SDHD

Column: mmc1.pdf-0-ARAF
Genes (22): ABRAXAS1, AXIN1, BMPR1A, CBL, CDK6, DDR1, EPCAM, ERCC3, FH, GATA3, HRAS, IRF2, KEAP1, MAX, MLH3, NF2, PDCD1, PMS1, PTEN, RAD54L, RINT1, SERPINB3

Column: mmc1.pdf-0-ARID1A
Genes (25): AXIN2, BRAF, CCND1, CDK8, CREBBP, DDR2, EPHA2, ERCC4, FANCA, FAT2, FLCN, GNA11, IDH1, IRS2, KIT, KMT2A, MTOR, NFE2L2, NTRK1, PDCD1LG2, PMS2, PTPN11, RAF1, RNF43, SERPINB4

Column: mmc1.pdf-3-ABCA13
Genes (14): ACTG1, AHNAK, BCL6, BRSK1, CDA, CHD9, CNOT4, COPS2, CSNK1A1, DHX35, DNMT3B, ECT2L, ELAC2, LRTM3

Column: mmc1.pdf-3-ABCB1
Genes (17): ACTG2, AKAP9, ARAP3, ASMTL, BBC3, BCL9, BRWD1, CCNA1, CDH11, CHFR, CNTN1, CPS1, CSNK1G3, DHX9, DOCK2, EED, ELF1

Column: mmc1.pdf-3-ABCC1
Genes (15): ALB, ARFGEF1, ASPM, BBS9, BCORL1, BTLA, CADM2, CCNB3, CDH18, CNTN5, CTLA4, CYP2C8, DOCK7, EEF1A1, ELF3

Column: mmc1.pdf-3-ABCC11
Genes (17): ACVRL1, AMOT, ARFGEF2, ASTN1, BCAS1, BCR, BUB1, CALR, CCT3, CDH23, CHN1, CRLF2, CTNNA2, CYP2D6, DPYD, EGFL7, ELMO1

Column: mmc1.pdf-3-ABCC2
Genes (15): ADAM29, ANGPT1, ASXL2, BCL10, BIRC3, CAMTA1, CCT5, CDK13, CRNKL1, CTNND1, DLC1, DRGX, EGR3, ELN, KNSTRN

Column: mmc1.pdf-3-ABCG2
Genes (14): ANK3, BMPR2, CASP1, CCT6B, CHD1, CLDN18, COL1A1, CRTC1, CUX1, DMD, DTX1, EIF2AK3, EME2, NUTM1

Column: mmc1.pdf-3-ABL2
Genes (15): AGO3, ARID4B, ATP11B, BCL11B, BNC2, CASQ2, CD22, CHD1L, CLP1, COL26A1, CSF1, CXCR4, DCC, DNAH6, DUSP22

Column: mmc1.pdf-3-ACACA
Genes (17): AFF1, ARID5B, ATP12A, BPTF, CBLB, CD33, CHD4, CLSPN, COL5A1, CSF3R, CYBA, DDX3X, DNAJB1, DYSF, EIF3A, EML4, PLAC8

Column: mmc1.pdf-3-ACINI
Genes (17): AFF2, ARNT, ATP1A1, BRD2, C3orf70, CBR1, CD5L, CHD6, CLTC, COL5A2, CSMD1, CYP19A1, DDX5, DNM2, E2F3, EIF4A2, EPC1

Column: mmc1.pdf-3-ACTB
Genes (18): AFF3, APEX1, ASCL4, ATP2B3, BCL3, BRD3, CBR3, CD74, CHD8, CNOT3, COL5A3, CSMD3, CYP1A1, DNMT1, EBF1, EIF4G3, EPHA1, LSMEM1

Column: mmc1.pdf-4-ETS1
Genes (29): FCRL4, FN1, FZD1, GLB1L3, GPX1, HCN1, HMCN1, HSD3B1, IGF1, IL6ST, ITGB3, KEL, LCP1, LRRC7, MAPK3, MTHFR, NCAM2, NFE2L3, NRG1, OGDH, P4HB, PCDH18, PHF6, PLCG1, PRRX1, PTPRB, RANBP2, RHOT1, TENT5C

Column: mmc1.pdf-4-E7V1
Genes (29): BRINP3, FGF10, FNDC4, G3BP1, GLI1, GRB7, HDAC4, HNF1B, IGF2, ITK, LEF1, LRRK2, MCC, MLLT3, MPEG1, MTRR, NCF2, NKX3-1, NRP2, OMD, PABPC1, PCSK6, PIK3C2A, PLCG2, PPP1R17, PRX, PTPRK, RASA1, RIT1

Column: mmc1.pdf-4-E7TV5
Genes (28): FAP, FGF12, FOXA2, G3BP2, GSK3B, HDAC9, HNRNPDL, ING1, ITSN1, KLF4, LGALS8, LYN, MCM3, MMP11, MUC5B, NCF4, NLRC3, NRXN1, OPCML, PABPC3, PCSK7, PIK3C2B, PLK1, PPP6C, PSG2, PTPRO, RASGRP1, RNASEL

Column: mmc1.pdf-4-ETV6
Genes (26): FASLG, FGF14, FOXO1, GAB2, GSTM5, H3C11, HECW1, HOXA11, HSPA8, JARID2, KLHL5, LIFR, MDC1, MMP2, MYH11, NCK1, NOD1, NTM, OR11G2, PAG1, PDCD11, PIK3C2G, PRDM16, PSIP1, PTPRS, ROBO1

Column: mmc1.pdf-4-EWSR1
Genes (27): ADGRL2, FAT3, FGF23, FOXO3, GABRA6, GMPS, GSTP1, H4C9, HOXA13, HSPD1, KALRN, MACF1, MECOM, MN1, MYH14, NCOA3, NOS3, NUMA1, OR2T4, PDE4DIP, PIK3C3, PLXNB2, PREX2, PSMB1, PTPRT, REL, ROBO2

Column: mmc1.pdf-4-EZR
Genes (28): FAT4, FGF6, FOXQ1, GATA1, GNA13, GUSB, H3-4, HOXA3, HSPH1, INPPL1, KAT6A, LPP, MAD1L1, MEF2C, MNDA, MYH9, NOTCH4, NUP107, OR4A15, PAK3, PDGFB, PIM1, PNRC1, PRF1, PSMB5, PTPRU, RELN, ROBO3

Column: mmc1.pdf-4-F8
Genes (25): CILK1, FCGR1A, FLG, FRMPD4, GATA2, GNG2, HLA-A, HOXA9, INSR, KAT6B, L3MBTL1, LRP2, MGA, MYO3A, NCOR2, NUP210, OR4C6, PDILT, PKD1L2, POLQ, PRKAA1, PTGS1, RAB35, RFC1, ROCK1

Column: mmc1.pdf-4-FAM131B
Genes (28): FCGR2A, FLII, FUS, GFRAL, GPC3, H3-3B, HLA-B, HOXC13, ICOSLG, IRF4, LAMA2, LRP4, MAML2, MIB1, MSH4, MYOD1, NCSTN, NUP93, OR5L2, PAX3, PER1, PKHD1, POM121, PRKCB, PTGS2, RAC2, RGS3, RPGR

Column: mmc1.pdf-4-FAM135B
Genes (30): ADGRA2, FCGR2B, FLNC, FXR1, GIGYF1, H3-5, HLA-C, HOXD11, ID3, IL21R, IRF6, KCNQ2, LATS1, LRP5, MAML3, MIOS, MSN, NAP1L1, NDUFA13, NR2F2, NUP98, OR6F1, PAX7, PGR, PLAG1, PRKCI, PTPN13, RAD21, RHEB, RPS6KB1

Column: mmc1.pdf-4-FAM157B
Genes (29): FCGR3A, FMN2, FYN, GKN2, GPS2, HCLS1, HLF, HOXD13, IFITM3, IRS1, KDM2B, LATS2, LRP6, MAP3K13, MRTFA, MSR1, NAV3, NFATC4, NR4A2, OBSCN, PC, PHF1, PLCB1, POU2AF1, PRKDC, PTPN2, RAD54B, RHOH, RPS6KB2

Column: mmc1.pdf-5-SEC314
Genes (13): MIA2, SGCZ, SMC1A, SPRR3, SUCLG1, TENM3, TNFSF10, TPR, TTF1, UMPS, WDTC1, XIAP, ZFP36L2

Column: mmc1.pdf-5-SEMA3A
Genes (12): NSD2, SGK1, SMC1B, SPSB4, SUCLG2, TERT, TLR4, TRAF2, TUBA3C, UPF3B, XPC, ZFPM2

Column: mmc1.pdf-5-SEMA3E
Genes (9): SH2B3, SLC22A2, SNCAIP, SPTA1, TBX15, TET1, TRAF7, TUBB3, XRCC1

Column: mmc1.pdf-5-SEMA6A
Genes (8): SNTG1, SRD5A2, TBX22, TRIM24, USP6, WIPF1, XRCC3, ZNF217

Column: mmc1.pdf-5-SERPINA_7
Genes (12): DDB1, ELOC, SNX29, SRGAP1, SVEP1, TFDP2, TNFSF11, TRIM58, TXNIP, USP8, WNK1, ZNF384

Column: mmc1.pdf-5-SETBPI
Genes (12): SHH, SOD2, SRGAP3, SYNCRIP, TFE3, TNN, TRIO, TYMS, VEZF1, WNT5A, YY1AP1, ZNF521

Column: mmc1.pdf-5-SETDB1
Genes (8): SI, SRSF2, SYNE1, TCF3, TYR, WSCD2, ZBTB16, ZNF638

Column: mmc1.pdf-5-SF1
Genes (11): CPB2, SIN3A, SOX10, SRSF7, TCF4, THBS2, TP63, TRRAP, UBE2D2, WWOX, ZNF750

Column: mmc1.pdf-5-SF3A1
Genes (9): SLC16A1, SOX17, STAG1, TAF15, TP73, TSHZ2, UBR5, WWP1, ZFHX3

Column: mmc1.pdf-5-SFPQ
Genes (9): SPEN, STAT1, TEC, TPM3, TSHZ3, UGT1A1, WDR90, WWP2, ZFP36L1
